Paper: PMC12083185
Source: Rummagene, which extracts columns of genes from supplementary tables. Genes are given as human symbols even where the study used another organism, and not in the table's order.

Column: Data_Sheet_1.docx-0-Gene_Name
Genes (29): AHSG, ANGPTL3, APOB, C3, C4BPA, CKB, COL6A1, COL6A3, F11, F13A1, F13B, FBLN1, FGB, FGG, HP, ICAM1, ITIH1, JCHAIN, KRT10, KRT17, KRT3, KRT74, KRT80, KRT9, LUM, RASSF2, SERPINF1, TFRC, VCAM1

Column: Data_Sheet_1.docx-1-Gene_Name
Genes (20): ALB, ANGPTL3, APOA1, APOB, C1QA, C3, CA2, CANT1, COL6A1, F13B, F5, FGB, FGG, GAPDH, GP5, GSN, ITIH1, S100A8, TF, VNN1
